Gene lists read by software from the paper's tables and supplementary files (Rummagene). Names were converted to human gene symbols, whatever the organism studied; row order is not kept.

Genes (212): ADAMTS9, ADM, ADORA1, AGR2, ALDH1A1, ALDH1A3, AMIGO2, ANGPTL1, APOD, ARHGAP36, ARMCX3, ASPHD1, B3GAT1, BCL9, BID, BLACAT1, BMP15, CAMK2N1, CARNS1, CARTPT, CCL19, CCL21, CCN1, CCN2, CCND1, CDC42EP5, CDH16, CDH2, CDH3, CHI3L1, CHPT1, CHRDL1, CITED1, CLDN1, CLDN10, CLDN16, COL13A1, COL9A3, COMP, CPAMD8, CPSF1, CPXM1, CRLF1, CST6, CWH43, CXCL17, CYP1B1, DAPL1, DDB2, DHDH, DIRAS3, DPP4, DPT, DUSP4, ECM1, EFHD2, ELMO3, ENTPD1, EVA1A, FAM20A, FAM24B, FAM3B, FDXR, FN1, FOXQ1, GABRB2, GALE, GALNT7, GATD1, GGCT, GJB3, GJB6, GLT1D1, GOLT1A, GPR183, GUCY2D, HBB, HEY2, HPN, HS6ST2, ICAM5, IER5L, IGFBPL1, IGSF1, IGSF8, JCAD, KCNJ2, KCNK5, KCNN4, KCTD13, KISS1R, KLHDC8A, KLHL2, KRT19, KRT33B, LAMB3, LCN2, LEMD1, LIPH, LMO3, LONRF2, LPAR5, LPL, LRP4, LRRC75A, LRRTM1, LSR, LTF, LY6E, MFGE8, MGP, MLLT11, MMRN1, MPPED2, MPZL2, MRC2, MT1F, MVP, MXRA8, NAF1, NELL2, NFE2L3, NGEF, NGFR, NICOL1, NMB, NMU, NOD1, NPC2, NPDC1, NRCAM, NUPR1, OGN, OPCML, PAPSS2, PASK, PC, PCSK1N, PDLIM4, PDZK1IP1, PDZRN4, PGAM2, PHYHIP, PIWIL1, PKHD1L1, PLA2G12B, PLAG1, PLAU, PLD3, PROS1, PRR15, PRR32, PRRT2, PRSS2, PRSS3, PSD3, PWWP3B, QPCT, RAB27A, RAP1GAP2, RASD2, RNF183, RXRG, RYR1, S100A1, SACK1G, SCEL, SCG5, SDC4, SERPINA1, SHROOM4, SLC22A31, SLC27A6, SLC34A2, SLC47A1, SLIT1, SORCS2, SPOCK1, SREBF1, SRL, SRPX, ST3GAL5, STING1, STK32A, SUCNR1, SYTL1, SYTL5, TAFA2, TEAD3, TENM1, TESC, TFF3, THRSP, TMEM100, TMEM63B, TMEM79, TMPRSS4, TMT1B, TNFRSF11B, TREM1, TRIM54, TUSC3, UBE2QL1, UCN, UPP1, USP18, VASN, VENTX, VSTM2L, ZCCHC12, ZFPM2, ZFYVE19
Column: ijmsv18p3478s2.xlsx-231_DEGs_from_the_central_area-Genesymbol
Caption: Supplementary tables  Click here for additional data file

Genes (198): ADAMTS9, ADM, AGR2, AKR1C3, AMIGO2, ANGPTL1, APLNR, APOD, ARHGAP36, ARMCX3, B3GAT1, BCL9, BID, BMAL1, BMP2, BRICD5, C1S, CAMK2N1, CARNS1, CARTPT, CBY3, CCL21, CCN1, CCN2, CDC42EP5, CDH16, CDH2, CDH3, CENPB, CFAP126, CFD, CHPT1, CHRDL1, CITED1, CLDN1, CLDN16, COLEC12, COMP, CPSF1, CPXM1, CRLF1, CST6, CWH43, CYP1B1, DAPL1, DCSTAMP, DDB2, DHRS11, DIRAS3, DOCK3, DPP4, DPT, DTX4, ECM1, EFHD2, ENTPD1, EPS8, ERFE, EVA1A, FABP4, FAM110C, FAM178B, FAM20A, FAM3B, FDXR, FGL2, FN1, FOXP4, FOXQ1, FRMD3, GABRB2, GALNT7, GATD1, GBP1, GGCT, GJB3, GJB6, GLT1D1, GOLT1A, GPM6A, GPR183, HBB, HEY2, HGD, HS6ST2, IGFBPL1, IGSF1, IGSF8, INHBB, IP6K3, ITPR1, JCAD, JUN, KCNJ2, KCNN4, KLHDC8A, KLHL2, LAMB3, LCN2, LEMD1, LGALS2, LIPH, LONRF2, LPAR5, LPL, LRP4, LRRC75A, LRRK2, LSR, LTF, LY6E, MAFB, MAMLD1, MFGE8, MLLT11, MMRN1, MPPED2, MPZL2, MRC2, MT1F, MXRA8, NELL2, NFE2L3, NGEF, NICOL1, NMB, NOD1, NPC2, OLFML1, OLR1, PAPSS2, PC, PCSK1N, PDLIM4, PDZK1IP1, PDZRN4, PHYHIP, PKHD1L1, PLA2G7, PLAG1, PLD3, PROS1, PRR15, PSD3, PWWP3B, QPCT, RAB27A, RAP1GAP2, RASD1, RASD2, RBMXL1, RHOU, RNF128, RNF19B, RXRG, RYR1, S100A1, SCAF1, SCEL, SCG5, SCGB2A1, SDC4, SEMA3D, SERPINA1, SHROOM4, SLC16A4, SLC22A31, SLC26A7, SLC27A6, SLC34A2, SLC47A1, SLIT1, SORCS2, SRPX, ST3GAL5, STING1, SUCNR1, SYTL1, SYTL5, TAFA2, TDRD9, TENM1, TFF3, THRSP, TMC6, TMEM150B, TMEM163, TMEM63B, TMPRSS4, TMT1B, TNFRSF11B, TPD52L1, TUSC3, UBE2QL1, UPP1, VASN, WBP2, ZCCHC12
Column: ijmsv18p3478s2.xlsx-210_DEGs_from_the_invasive_area-Genesymbol
Caption: Supplementary tables  Click here for additional data file

Genes (315): ACKR1, ACP5, ADAM19, ADAM28, ADAM8, ADAMDEC1, ADCY7, ADORA3, AIF1, ALOX5AP, APOBEC3G, APOC1, APOE, ARHGAP25, ARHGAP4, ARHGAP45, ARHGDIB, ARHGEF6, ARRB2, ATP2A3, BATF, BCL2A1, BIRC3, BST2, BTN3A2, BTN3A3, BUB1B, C1QB, C1R, C1S, C2, C3AR1, C7, CASP1, CASP4, CCDC69, CCL18, CCL19, CCL2, CCL21, CCL3, CCL4, CCL5, CCL8, CCR5, CCR7, CD14, CD163, CD19, CD1C, CD2, CD22, CD247, CD27, CD37, CD38, CD3D, CD40LG, CD48, CD52, CD53, CD69, CD72, CD74, CD79A, CD79B, CD83, CD86, CD8A, CD96, CDH11, CDKN3, CFB, CHI3L1, CLEC2B, CORO1A, CR2, CRLF3, CSF1R, CST7, CSTA, CTSC, CTSH, CX3CR1, CXCL10, CXCL11, CXCL12, CXCL13, CXCL9, CXCR4, CXCR6, CYBB, CYP1B1, CYTIP, DNASE1L3, DOCK2, DOP1B, DUSP2, DUSP4, ELF4, EMP3, EVI2A, EVI2B, EZH2, F13A1, FCER1G, FCGR2A, FCGR3A, FCMR, FGL2, FLI1, FMNL1, FOXN3, FYB1, G0S2, GAS7, GBP2, GCH1, GEM, GINS1, GLRX, GMFG, GNA15, GNLY, GPNMB, GPR171, GPR18, GPR183, GZMA, GZMB, GZMK, HCK, HCLS1, HLA-A, HLA-DMA, HLA-DMB, HLA-DOB, HLA-DPA1, HLA-DPB1, HLA-DRA, HLA-DRB4, HLA-E, HLA-F, HLA-G, HMOX1, ICAM3, ICOS, IDO1, IFI44L, IFIT3, IFITM1, IFNG, IKZF1, IL10RA, IL18, IL2RB, IL32, IL4R, IL6, IL7R, INPP5D, IQSEC3, IRAG2, IRF1, IRF8, ISG15, ITGA4, ITGAL, ITGAX, ITGB2, ITK, JCHAIN, KCTD12, KIF11, KLRB1, KLRC3, KNTC1, LAIR1, LAMP3, LAPTM5, LBR, LCK, LCP1, LCP2, LEF1, LGALS2, LILRA4, LILRB3, LILRB4, LMNB1, LOXL1, LPXN, LRRN3, LSP1, LST1, LTB, LTF, LUM, LY86, LY96, LYN, LYZ, MAP4K1, MARCKS, MBNL1, MICB, MLLT1, MMP9, MNDA, MRC1, MS4A1, MT1X, MT2A, MTHFD2, MX2, NBEAL2, NCF2, NCF4, NCKAP1L, NDC80, NFE2L3, OLR1, P2RX5, PIM2, PLAAT4, PLCE1, PLCG2, PLCH2, PLCL2, PLEK, PLTP, PLXNC1, PPP1R16B, PRKCB, PSMB8, PSMB9, PTGDS, PTGER4, PTPN22, PTPN6, PTPN7, PTPRC, PTPRCAP, QPCT, RAC2, RARRES1, RASGRP1, RGS1, RGS13, RGS19, RGS2, RHOH, RIPOR2, RNASE6, ROR1, RSAD2, RUNX3, SAMHD1, SASH3, SECTM1, SEL1L3, SELE, SELL, SERPINE2, SERPINF1, SERPING1, SFTPB, SIT1, SKAP1, SKAP2, SLA, SLAMF1, SLC1A3, SLC4A7, SLC7A5, SLCO2B1, SLPI, SORL1, SP110, SPI1, SRGN, ST6GAL1, STAT1, STAT4, STK10, STK17B, TAP1, TBXAS1, TCL1A, TFEC, TGFBI, TIMP1, TMC6, TMEM131L, TMSB10, TMSB4X, TNC, TNFAIP2, TNFAIP3, TNFRSF17, TNFRSF1B, TNFSF10, TRAF3IP3, TRIM14, TRIM22, TYMP, TYROBP, VAV1, VCAM1, VCAN, VOPP1, WARS1, XAF1, ZAP70, ZNF101
Column: ijmsv18p3478s2.xlsx-326_DEGs_found_in_HT-Genesymbol
Caption: Supplementary tables  Click here for additional data file

Paper: PMC8436097
